Paper: PMC2918576
Gene lists read by software from the paper's tables and supplementary files (Rummagene). Names were converted to human gene symbols, whatever the organism studied; row order is not kept.

Column: 1471-2407-10-382.nxml--Polymorphism
Genes (5): TLR2, TLR9, TLR4, NOD2, NOD1
